Gene lists read by software from the paper's tables and supplementary files (Rummagene). Names were converted to human gene symbols, whatever the organism studied; row order is not kept.

Genes (15): CCR4, CCR6, CD19, CD27, CD4, CD86, CD8A, CTLA4, CXCR3, FOXP3, IL10, IL13, IL4, IL5, IL9
Column: CEA-51-1172-s002.docx-0-Marker
Caption: adherent to the study protocol (PPT2). Supplementary Methods show the flow cytometric protocol; Table **S1**  Supplementary Material  Click here for additional data file

Paper: PMC9292626
